Gene lists read by software from the paper's tables and supplementary files (Rummagene). Names were converted to human gene symbols, whatever the organism studied; row order is not kept.

Genes (22): GRB2, SOCS4, CHN1, FES, ZAP70, STAT1, CHN2, STAT2, SLA2, PTPN6, SYK, STAT5B, CRKL, STAT3, SRC, ABL1, PLCG1, STAT5A, SOCS2, STAT6, PTPN11, LCK
Column: media-2.xlsx-A_PAE_estimation-Unnamed_1

Genes (73): SH2B1, BMX, PLCG2, FYN, ZAP70, VAV3, SH2D1B, LCK, CRKL, FGR, SOCS5, PTK6, ITK, SH2D3A, CSK, TNS4, INPP5D, SYK, STAT1, BTK, BCAR3, VAV1, SHB, STAT2, JAK1, LCP2, RASA1, SRC, TEC, TYK2, STAT5B, INPPL1, RIN1, BLK, CRK, SHC1, CLNK, STAT5A, PIK3R2, HCK, FES, SOCS7, PTPN11, YES1, NCK1, TNS2, TNS3, PTPN6, SOCS3, CISH, SLA2, SH2D3C, GRB2, SH2D1A, STAT6, CHN1, LYN, GRAP, SOCS6, PIK3R1, NCK2, PLCG1, ABL1, STAP1, DAPP1, VAV2, FER, FRK, ABL2, STAT3, STAP2, SHC4, JAK3
Column: media-3.xlsx-Phosphorylation_ST-

Genes (70): JAK3, HCK, SHC1, PIK3R1, PLCG1, STAT2, SH2D3C, ZAP70, GRAP, STAT5B, JAK2, FES, YES1, SOCS7, TEC, NCK1, FRK, LCP2, SOCS1, STAT1, SH2B1, PIK3R2, SRC, SUPT6H, TNS3, VAV1, CRK, STAP2, CLNK, ABL1, SH2D3A, SH2D1A, TNS4, BTK, TNS2, STAT4, FGR, NCK2, INPPL1, STAT5A, SH2D2A, VAV3, PTPN6, LCK, PLCG2, STAT3, FER, LYN, SHE, PTPN11, BLK, RASA1, SOCS6, JAK1, SHB, CSK, BCAR3, SOCS4, CRKL, ABL2, BMX, PTK6, SLA, SYK, FYN, GRAP2, INPP5D, ITK, SHC4, PIK3R3
Column: media-3.xlsx-Phosphotyrosine-gene_name

Genes (19): SH2D1A, GRB2, BMX, PIK3R2, HCK, SYK, LCK, PIK3R3, PTPN11, SOCS7, CLNK, BLNK, ITK, VAV1, GRAP2, STAT3, STAT5B, STAT5A, SHC4
Column: media-3.xlsx-N6-acetyllysine-gene_name

Genes (47): TNS3, ITK, STAT1, ZAP70, LCK, PTPN6, GRAPL, JAK3, VAV3, STAT6, TNS4, SLA2, PIK3R1, STAT3, GRB10, LYN, PIK3R3, STAT5B, GRAP, FYN, CSK, PIK3R2, PLCG2, INPP5D, FER, LCP2, TNS2, BLK, GRB2, PTPN11, GRAP2, PLCG1, BTK, SH2D1A, JAK1, STAT5A, SUPT6H, YES1, NCK1, TYK2, SLA, SH2D3A, SYK, VAV1, VAV2, FGR, SH2B3
Column: media-3.xlsx-Ubiquitination-gene_name

Genes (48): PIK3R1, SRC, STAT2, ABL1, FGR, VAV3, SH2D1A, PLCG2, PTK6, CHN1, SRMS, STAT6, STAP1, ZAP70, SH2D6, VAV1, SOCS1, PIK3R2, STAT5B, BLK, INPPL1, SH2B3, PTPN11, SH2D4A, SOCS2, SH2D5, TNS2, JAK2, RIN2, RIN3, STAT3, GRB2, GRB10, SHC3, SH3BP2, SH2B1, GRAP, ITK, FYN, BCAR3, RASA1, STAT4, BTK, JAK3, STAT5A, CLNK, STAT1, CSK
Column: media-4.xlsx-A_Mutation_Report-gene_name

Genes (22): ABL1, STAT5A, SH2D1A, SH2B3, RASA1, PTK6, SOCS2, SRMS, STAT3, PTPN11, SRC, GRB10, PIK3R1, SOCS1, STAT1, STAT6, BTK, ZAP70, CLNK, STAT4, GRB2, SH2B1
Column: media-4.xlsx-B_Mutation_classification-Unnamed_1

Paper: PMC11291013
